Gene lists read by software from the paper's tables and supplementary files (Rummagene). Names were converted to human gene symbols, whatever the organism studied; row order is not kept.

Genes (9): ADSS1, FBXO21, HMGB1, HOXA4, KCNJ9, LRATD1, PFKFB2, STK32C, WBP1L
Column: v1.xml-Table_3-Annotated_genes

Paper: PMC13647090
